Paper: PMC10714440
Source: Rummagene, which extracts columns of genes from supplementary tables. Genes are given as human symbols even where the study used another organism, and not in the table's order.

Column: ol3c03340.nxml--cat
Caption: our attention to urea-aminal type catalysts, which have the capability for multiple H-bonding interactions17 (**Table 1**)  Catalyst Screening for the Reaction of 1A with 2aaC1C2C3C4C5C6C7C8C9
Genes (7): C2, C3, C4A, C5, C6, C7, C9
